Paper: PMC13518855
Gene lists read by software from the paper's tables and supplementary files (Rummagene). Names were converted to human gene symbols, whatever the organism studied; row order is not kept.

Column: 41467_2026_76099_MOESM4_ESM.xlsx-Fig2_m-Upstream_Regulator
Genes (9): BHLHE40 CMTM3 EDN1 IL1B JUNB MEF2A NFATC1 RUNX2 SPI1
